Paper: PMC6522714
Source: Rummagene, which extracts columns of genes from supplementary tables. Genes are given as human symbols even where the study used another organism, and not in the table's order.

Column: bsr-39-bsr20182389.nxml--Gene_name
Caption: 13 overlapping proteins identified from both sets of results were selected for further investigation (**Table 3**)  Putative targets of pristimerin identified by PharmMapper and CoreminePTPN1AGO2ZEB1CYCSNUP62EGFRMAPK3MPOFASNNOS2CYP3A4IL10TNF
Genes (13): ZEB1, PTPN1, NOS2, FASN, CYCS, MPO, AGO2, TNF, IL10, CYP3A4, NUP62, EGFR, MAPK3
